Paper: PMC13662336
Gene lists read by software from the paper's tables and supplementary files (Rummagene). Names were converted to human gene symbols, whatever the organism studied; row order is not kept.

Column: sj-xlsx-2-alr-10.1177_25424823261478529.xlsx-SuppTable6-Supplemental_Table_6_The_colocalization_analysis_of_identified_druggable_targets_and_Alzheimer_s_disease_in_brain_cell
Genes (46): ADAM10, ADAMTS4, APH1B, BCAM, BRD2, C2, C4BPA, CBLC, CCNH, CR1, CR1L, CTF1, DMPK, ERCC2, ERCC3, ERN1, F11R, FCER1G, FKRP, FUT2, GABBR1, GPC2, HLA-DRB1, IL34, KAT8, KCNN4, KLC3, LTB, MAPT, NDUFS2, OPLAH, PAPPA2, PCOLCE, PICALM, PIP, PLD2, PNOC, PPP1R13L, PPP1R18, PRSS36, PVR, SLC5A10, SREBF1, TEX14, TPCN1, UGGT1

Column: sj-xlsx-2-alr-10.1177_25424823261478529.xlsx-SuppTable7-Supplemental_Table_7_The_cell-specific_analysis_of_identified_targets_in_eight_types_of_brain_cells
Genes (9): APH1B, CCNH, CR1, ERN1, KAT8, NDUFS2, PRSS36, SLC5A10, UGGT1

Column: sj-xlsx-2-alr-10.1177_25424823261478529.xlsx-SuppTable8-Supplemental_Table_8_Selection_of_instrumental_variables_for_46_genes_in_brain_tissue; sj-xlsx-2-alr-10.1177_25424823261478529.xlsx-SuppTable9-Unnamed_1; sj-xlsx-2-alr-10.1177_25424823261478529.xlsx-SuppTable10-Supplemental_Table_10_Gene-disease_pairs_with_causal_associations_in_brain_tissue
Genes (44): ADAM10, ADAMTS4, APH1B, BCAM, BRD2, C2, CBLC, CCNH, CR1, CTF1, DMPK, ERCC2, ERCC3, ERN1, F11R, FCER1G, FKRP, FUT2, GABBR1, GPC2, HLA-DRB1, IL34, KAT8, KCNN4, KLC3, LTB, MAPT, NDUFS2, OPLAH, PAPPA2, PCOLCE, PICALM, PIP, PLD2, PNOC, PPP1R13L, PPP1R18, PRSS36, PVR, SLC5A10, SREBF1, TEX14, TPCN1, UGGT1
